Paper: PMC8724043
Source: Rummagene, which extracts columns of genes from supplementary tables. Genes are given as human symbols even where the study used another organism, and not in the table's order.

Column: Table_1.xlsx-LANDELIJK_CONSENSUS_PID-PANEL-ACD
Caption: study period (2017) and 424 genes by the end of the study (2020) ( **Table S1**)  Click here for additional data file
Genes (418): NHP2, TBX21, DNASE1L3, CLEC7A, MAP3K14, JAK1, MOGS, SH2B3, PIK3R1, ADAM17, THBD, NBAS, SOCS1, CD27, ORAI1, IFNGR1, JAGN1, GTF2H5, ALPI, PCCB, NFKB1, RECQL4, IRAK1, CHD7, MTHFD1, NOS2, IL18BP, OSTM1, DBR1, IL17RA, GRHL2, ZBTB24, CFP, PIK3CD, ARPC1B, NOD2, ARHGEF1, FADD, IRF8, CFHR1, RASGRP1, INO80, ATP6AP1, SPPL2A, CFHR5, TMC8, IKZF1, CD40LG, IFNG, CD3D, SRP72, G6PC1, LRBA, IRF2BP2, AP1S3, IL2RG, LIG4, TRAF3, UBA1, IL10RB, WAS, SH3BP2, CSF2RB, RNASEH2C, IL17F, IFNAR2, PSENEN, SH2D1A, STXBP2, DOCK2, IKBKG, SLC39A7, IL21, IL7R, NFAT5, CLCN7, SBDS, UNC93B1, TFRC, PIK3CG, IL2, BTK, F12, ELANE, TINF2, PCCA, ITPR3, C3, CFH, IL10, PTPRC, HMOX1, XIAP, PARN, CR2, DNASE2, FCGR3A, MVK, ICOS, MAN2B1, IRAK4, ZAP70, CARD11, NLRP3, UNC13D, ERCC2, SKIC2, SLC39A4, SERAC1, RFXAP, SLC35C1, FCGR2A, TBX1, CD55, PLEKHM1, AICDA, HAX1, SLC46A1, CYBC1, BLOC1S6, C8B, FCGR3B, SKIC3, IRF4, NFE2L2, STN1, KMT2D, FOXP3, RSPH9, HELLS, FAT4, TERT, ATM, CD247, RIPK1, CD79A, STAT3, WIPF1, ISG15, IL6R, FCHO1, CD59, TOP2B, PIGA, IL36RN, ERCC3, G6PD, TRAF3IP2, IFNGR2, LIG1, KRAS, TCF3, C5, CLPB, TCIRG1, PRPS1, ANGPT1, NBN, PSMB8, SERPING1, SPINK5, BCL10, FCGR2B, IGLL1, PLCG2, ADA, C2, MS4A1, IRF7, STAT5B, PAX1, DKC1, RIGI, CD8A, DCLRE1C, RELB, FASLG, RFX5, ITCH, CD19, IL6ST, CD79B, GATA2, IL2RA, STK4, FOXN1, PNP, PMM2, POLA1, C8G, TNFRSF11A, IRF9, SH3KBP1, CCBE1, TCN2, ICOSLG, TNFSF13, CLEC4D, AIRE, VAV1, BACH2, IFNAR1, DCLRE1B, TIRAP, IVNS1ABP, STAT1, IL21R, VPS13B, RNF31, SLC29A3, CARD9, TGFB1, BCL11B, SASH3, CYBB, TLR4, CSF2RA, CTC1, PBX1, LAT, GJC2, HAVCR2, PRKDC, TNFRSF9, CIITA, IKBKB, NLRP1, NLRP12, ZNF341, RANBP2, C8A, NLRC4, CDC42, TET2, MCM4, PTPN22, SRP54, CTSC, SEC61A1, TLR8, ELF4, C1QB, NCOR2, TNFSF11, MBL2, CREBBP, ITK, G6PC3, C7, BLM, PSMG2, CDKN2B, SP110, LYST, CD81, LRRC8A, TAP2, MYSM1, PRF1, SLC35A1, CEBPE, NCSTN, PSTPIP1, SMARCAL1, CFI, EXTL3, RAG2, TLR3, UNG, TYK2, TLR7, FNIP1, NHEJ1, PSMA3, CD40, CFD, SAMHD1, MEFV, TRNT1, DNASE1, DEF6, NCF2, EPG5, RPSA, C6, RORC, FAAP24, CFTR, APOL1, STAT2, USP18, OAS1, LCK, CD46, SNX10, ERCC6L2, C9, NCF1, POMP, C1S, NFKBIA, CFHR3, AP3B1, DHFR, LSM11, ADAR, WDR1, CD3E, FERMT3, MAL, STAT6, DNAJC21, FCN3, IFIH1, TTC7A, TNFAIP3, ATG4A, SEMA3E, NCKAP1L, TPP2, SOCS4, CORO1A, TNFRSF1A, TAP1, POLE2, COPA, TRIM22, PAX5, SLC7A7, RFXANK, FCGR1A, DGAT1, ITGB2, LPIN2, RTEL1, NCF4, DNMT3B, CIB1, AK2, BLK, RAG1, RAC2, KDM6A, PSMB9, SMARCD2, MANBA, STAT4, CARD14, TREX1, NOP10, ACTB, CTNNBL1, MAP1LC3B2, LAMTOR2, IL12B, POT1, RNF168, PRKCD, IL12RB1, CASP8, IL10RA, PLG, MALT1, ACP5, PEPD, AGA, RNASEH2A, VPS45, NFKB2, RNASEH2B, PSMB4, PGM3, CD3G, BLNK, SAMD9L, RBCK1, B2M, MC2R, C1QC, IL17RC, GFI1, IL2RB, FAS, CFB, CXCR4, MYD88, IRF3, TNFRSF4, RAB27A, INSR, LCP2, DOCK8, CASP10, C1R, FPR1, MAPK8, CTPS1, ALG13, CTLA4, CYBA, MAGT1, OTULIN, C1QA, STX11, WRAP53, SAMD9, CSF3R, AP3D1, CA2, NRAS, IL1RN, TICAM1, TAPBP, TMC6, JAK3, STIM1, JAK2, RHOH

Column: Table_3.xlsx-Blad1-Gene
Caption: (n=1/10; 10%), based on homozygotic pathogenic variants in PRF1, UNC13D, and STX11, respectively ( **Table S3**)  Click here for additional data file
Genes (16): PRF1, IKBKB, STX11, G6PD, XIAP, STAT3, GBA1, FAS, MRTFA, AICDA, NCF1, ATM, BTK, PIK3CD, UNC13D, ADA2
